Source: Rummagene, which extracts columns of genes from supplementary tables. Genes are given as human symbols even where the study used another organism, and not in the table's order.

Genes (13): CCL26, CCL3, CCL7, CCR1, CXCL14, CXCL5, IL17C, IL1A, IL1B, IL1R1, IL1RN, SPP1, TOLLIP
Column: zee2568.nxml--Gene_symbol
Caption: of reverse-transcribed RNA from the two patients derived fibroblasts compared with the control fibroblasts. **Table 1**  PCR array analysis of genes encoding inflammatory cytokines in P-NALD fibroblasts as compared to the controlPatient 1IL1AIL1BIL17CIL1R1IL1RNSPP1CCR1CCL3CCL7CXCL14CCL26CXCL5TOLLIPCEBPβ

Paper: PMC3791418
